Paper: PMC9311728
Gene lists read by software from the paper's tables and supplementary files (Rummagene). Names were converted to human gene symbols, whatever the organism studied; row order is not kept.

Column: ALL-77-2229-s003.docx-2-Gene
Caption: as previously described 2 from commercially obtained healthy primary bronchial epithelial basal cells (Figure **S1**)  Supplementary Material  Click here for additional data file
Genes (7): POLR2A BPIFA1 DNAI2 MUC5AC OCLN SCGB1A1 CLDN7
